Paper: PMC5098112 (part 1 of 2)
Gene lists read by software from the paper's tables and supplementary files (Rummagene). Names were converted to human gene symbols, whatever the organism studied; row order is not kept.

Column: Table5.xlsx-Edges-Source
Caption: network pertaining to rabies pathogenesis. The full signaling network is presented in Supplementary Table **5**  Properties of RISN nodes and list of all edges  Click here for additional data file
Genes (1494): ABI2, ABL1, ACTB, ACTG1, ADAM17, ADCY1, ADCY2, ADCY3, ADCY4, ADCY5, ADCY6, ADCY7, ADCY8, ADCY9, ADCYAP1R1, ADORA1, ADORA2A, ADORA2B, ADORA3, ADRA1A, ADRA1B, ADRA1D, ADRA2A, ADRA2B, ADRA2C, ADRB1, ADRB2, ADRB3, AFDN, AGTR1, AJUBA, AKT1, AKT2, AKT3, AMH, AMOT, ANAPC1, ANAPC10, ANAPC11, ANAPC13, ANAPC2, ANAPC4, ANAPC5, ANAPC7, ANGPT1, ANGPT2, ANGPT4, APAF1, APBB1IP, APC, APC2, APH1A, APH1B, APPL1, AR, ARAF, ARAP3, AREG, ARF6, ARHGAP35, ARHGEF1, ARHGEF12, ARHGEF4, ARHGEF6, ARHGEF7, ARRB1, ARRB2, ATF2, ATF4, ATF6B, ATM, ATP6AP1, ATR, AVPR1A, AVPR1B, AXIN1, AXIN2, BAD, BAIAP2, BAMBI, BAX, BCAR1, BCL10, BCL2, BCR, BDKRB1, BDKRB2, BDNF, BID, BIRC2, BIRC3, BIRC5, BMAL1, BMP2, BMP4, BMP5, BMP6, BMP7, BMP8A, BMP8B, BMPR1A, BMPR1B, BMPR2, BRAF, BRAP, BRK1, BTC, BTRC, BUB1, BUB1B, BUB3, C1QA, C1QB, C1QBP, C1QC, C1R, C1S, C2, C3, C4A, C4B, C4BPA, C4BPB, CACNA1A, CACNA1B, CACNA1C, CACNA1D, CACNA1E, CACNA1F, CACNA1G, CACNA1H, CACNA1I, CACNA1S, CACNA2D1, CACNA2D2, CACNA2D3, CACNA2D4, CACNB1, CACNB2, CACNB3, CACNB4, CACNG1, CACNG2, CACNG3, CACNG4, CACNG5, CACNG6, CACNG7, CACNG8, CALM1, CALM2, CALM3, CALML3, CALML5, CALML6, CAMK2A, CAMK2B, CAMK2D, CAMK2G, CAMK4, CARD11, CARD9, CASP1, CASP10, CASP12, CASP3, CASP8, CASP9, CBL, CBLB, CBLC, CCDC6, CCKAR, CCKBR, CCL1, CCL11, CCL13, CCL14, CCL15, CCL16, CCL17, CCL18, CCL19, CCL2, CCL20, CCL21, CCL22, CCL23, CCL24, CCL25, CCL26, CCL27, CCL28, CCL3, CCL3L1, CCL3L3, CCL4, CCL4L1, CCL4L2, CCL5, CCL7, CCL8, CCNA1, CCNA2, CCNB1, CCNB2, CCNB3, CCND1, CCND2, CCND3, CCNE1, CCNE2, CCNH, CCR1, CCR10, CCR2, CCR3, CCR4, CCR5, CCR6, CCR7, CCR8, CCR9, CD14, CD19, CD209, CD28, CD38, CD4, CD40LG, CD8A, CD8B, CDC14A, CDC14B, CDC16, CDC20, CDC23, CDC25A, CDC25B, CDC25C, CDC26, CDC27, CDC37, CDC42, CDC45, CDC6, CDC7, CDH1, CDK1, CDK2, CDK4, CDK6, CDK7, CDKN1A, CDKN1B, CDKN1C, CDKN2A, CDKN2B, CDKN2C, CDKN2D, CEBPA, CEBPB, CEBPG, CER1, CFLAR, CGA, CHAD, CHD8, CHEK1, CHEK2, CHRM1, CHRM2, CHRM3, CHRM4, CHRM5, CHUK, CIITA, CIRSR, CISH, CKS1B, CKS2, CLCF1, CLEC4E, CLEC4M, CLEC7A, CLOCK, CNR1, CNTF, CNTFR, COL11A1, COL11A2, COL1A1, COL1A2, COL24A1, COL27A1, COL2A1, COL3A1, COL4A1, COL4A2, COL4A3, COL4A4, COL4A5, COL4A6, COL5A1, COL5A2, COL5A3, COL6A1, COL6A2, COL6A3, COL6A5, COL6A6, COMP, CR1, CREB1, CREB3, CREB3L1, CREB3L2, CREB3L3, CREB3L4, CREB5, CREBBP, CRK, CRKL, CRLF2, CRTC2, CRY1, CRY2, CSF1, CSF1R, CSF2, CSF2RA, CSF2RB, CSF3, CSF3R, CSH1, CSH2, CSNK1A1, CSNK1A1L, CSNK1D, CSNK1E, CSNK1G1, CSNK1G2, CSNK1G3, CSNK2A1, CSNK2A2, CSNK2B, CTBP1, CTBP2, CTF1, CTNNA1, CTNNA2, CTNNA3, CTNNB1, CTNNBIP1, CTNND1, CTSD, CTSG, CTSS, CUL1, CUL2, CX3CL1, CX3CR1, CXCL1, CXCL10, CXCL11, CXCL12, CXCL13, CXCL14, CXCL16, CXCL2, CXCL3, CXCL5, CXCL6, CXCL8, CXCL9, CXCR1, CXCR2, CXCR3, CXCR4, CXCR5, CXCR6, CXXC4, CYCS, CYFIP1, CYFIP2, CYSLTR1, CYSLTR2, DAAM1, DAAM2, DAPK1, DAPK2, DAPK3, DAXX, DBF4, DCC, DDIT4, DDX3X, DHH, DIAPH1, DIAPH2, DIAPH3, DKK1, DKK2, DKK4, DLG1, DLG2, DLG3, DLG4, DLL1, DLL3, DLL4, DNAJB1, DNAJC3, DOCK1, DOCK2, DOCK4, DRD1, DRD2, DRD5, DUSP1, DUSP10, DUSP16, DUSP2, DUSP3, DUSP4, DUSP5, DUSP6, DUSP7, DUSP8, DUSP9, DVL1, DVL2, DVL3, E2F1, E2F2, E2F3, E2F4, E2F5, ECSIT, EDNRA, EDNRB, EEA1, EFNA1, EFNA2, EFNA3, EFNA4, EFNA5, EGF, EGFR, EGLN1, EGLN2, EGLN3, EGR2, EGR3, EIF2AK1, EIF2AK2, EIF2AK3, EIF2AK4, EIF4EBP1, ELK1, ELK4, ELMO1, ELOB, ELOC, EP300, EPAS1, EPHA2, EPO, EPOR, ERBB2, ERBB3, ERBB4, EREG, ESPL1, ETS1, EXOC2, F2, F2R, F2RL1, F2RL3, FADD, FARP2, FAS, FASLG, FBXL3, FBXW11, FCER1A, FCER1G, FCGR1A, FCGR2A, FCGR2C, FCGR3A, FCGR3B, FFAR2, FGD1, FGD3, FGF1, FGF10, FGF11, FGF12, FGF13, FGF14, FGF16, FGF17, FGF18, FGF19, FGF2, FGF20, FGF21, FGF22, FGF23, FGF3, FGF4, FGF5, FGF6, FGF7, FGF8, FGF9, FGFR1, FGFR2, FGFR3, FGFR4, FGR, FHL1, FLT1, FLT3, FLT3LG, FLT4, FN1, FOS, FOXO3, FOXO4, FOXP3, FPR1, FRAT1, FRAT2, FRMD1, FRMD6, FSHB, FSHR, FXYD1, FYN, FZD1, FZD10, FZD2, FZD3, FZD4, FZD5, FZD6, FZD7, FZD8, FZD9, FZR1, GAB1, GAB2, GABBR1, GABBR2, GADD45A, GADD45B, GADD45G, GAS1, GATA3, GDF5, GDF6, GDF7, GH1, GH2, GHR, GHRL, GHSR, GIPR, GIT1, GLI1, GLI2, GLI3, GLP1R, GNA11, GNA12, GNA13, GNA14, GNA15, GNAI1, GNAI2, GNAI3, GNAL, GNAQ, GNAS, GNB1, GNB2, GNB3, GNB4, GNB5, GNG10, GNG11, GNG12, GNG13, GNG2, GNG3, GNG4, GNG5, GNG7, GNG8, GNGT1, GNGT2, GPR119, GRAP2, GRB2, GRK1, GRK2, GRK3, GRK4, GRK5, GRK6, GRK7, GRM1, GRM5, GRPR, GSK3B, GZMA, HBEGF, HCAR1, HCAR2, HCAR3, HCK, HDAC1, HDAC2, HDAC3, HGF, HHIP, HIF1A, HRAS, HRH1, HRH2, HSP90AA1, HSP90AB1, HSP90B1, HSPA1A, HSPA1B, HSPA1L, HSPA2, HSPA6, HSPA8, HSPA9, HSPD1, HTR1A, HTR1B, HTR1D, HTR1E, HTR1F, HTR2A, HTR2B, HTR2C, HTR4, HTR5A, HTR6, HTR7, IBSP, ICOS, ID1, IFIH1, IFNA1, IFNA10, IFNA13, IFNA14, IFNA16, IFNA17, IFNA2, IFNA21, IFNA4, IFNA5, IFNA6, IFNA7, IFNA8, IFNAR1, IFNAR2, IFNB1, IFNE, IFNG, IFNGR1, IFNGR2, IFNK, IFNL1, IFNL2, IFNL3, IFNLR1, IFNW1, IGF1, IGF1R, IHH, IKBKB, IKBKE, IKBKG, IL10, IL10RA, IL10RB, IL11, IL11RA, IL12A, IL12B, IL12RB1, IL12RB2, IL13, IL13RA1, IL13RA2, IL15, IL15RA, IL17A, IL17D, IL18, IL18R1, IL18RAP, IL19, IL1A, IL1B, IL1R1, IL1R2, IL1RAP, IL2, IL20, IL20RA, IL20RB, IL21, IL21R, IL22, IL22RA1, IL22RA2, IL23A, IL23R, IL24, IL27RA, IL2RA, IL2RB, IL2RG, IL3, IL3RA, IL4, IL4R, IL5, IL5RA, IL6, IL6R, IL6ST, IL7, IL7R, IL9, IL9R, INHBA, INHBB, INHBC, INHBE, INS, INSR, INSRR, IRAG1, IRAK1, IRAK2, IRAK4, IRF1, IRF3, IRF7, IRF8, IRS1, IRS2, IRS4, ITCH, ITGA1, ITGA10, ITGA11, ITGA2, ITGA2B, ITGA3, ITGA4, ITGA5, ITGA6, ITGA7, ITGA8, ITGA9, ITGAD, ITGAE, ITGAL, ITGAM, ITGAV, ITGAX, ITGB1, ITGB2, ITGB3, ITGB4, ITGB5, ITGB6, ITGB7, ITGB8, ITK, JAG1, JAG2, JAK1, JAK2, JAK3, JUN, JUP, KAT2A, KAT2B, KCNMA1, KCNMB1, KCNMB2, KCNMB3, KCNMB4, KCNU1, KDR, KIT, KITLG, KRAS, KRIT1, KSR1, LAMA1, LAMA2, LAMA3, LAMA4, LAMA5, LAMB1, LAMB2, LAMB3, LAMB4, LAMC1, LAMC2, LAMC3, LAMTOR3, LAMTOR5, LAT, LATS1, LATS2, LCK, LCP2, LEF1, LEP, LEPR, LFNG, LHB, LHCGR, LIF, LIFR, LIMD1, LIMK1, LIMK2, LLGL1, LLGL2, LPAR1, LPAR2, LPAR3, LPAR4, LPAR5, LPAR6, LRP2, LRP5, LRP6, LSP1, LTA, LTB, LTB4R2, LYN, MAD1L1, MAD2L1, MAD2L2, MAF, MAGI1, MAGI2, MAGI3, MALT1, MAML1, MAML2, MAML3, MAP2K1, MAP2K2, MAP2K3, MAP2K4, MAP2K5, MAP2K6, MAP2K7, MAP3K1, MAP3K11, MAP3K12, MAP3K13, MAP3K14, MAP3K20, MAP3K5, MAP3K6, MAP3K7, MAP3K8, MAP4K1, MAP4K3, MAP4K4, MAPK1, MAPK10, MAPK11, MAPK12, MAPK13, MAPK14, MAPK3, MAPK7, MAPK8, MAPK8IP1, MAPK8IP2, MAPK8IP3, MAPK9, MAPKAPK2, MAPKAPK3, MAPKAPK5, MAVS, MAX, MC2R, MDM2, MECOM, MED1, MED12, MED12L, MED13, MED13L, MED14, MED16, MED17, MED24, MED27, MED30, MED4, MET, MFNG, MKNK1, MKNK2, MLKL, MLST8, MOS, MPL, MRAS, MRC1, MRC2, MS4A2, MTCP1, MTOR, MYC, MYD88, MYH10, MYH14, MYH9, MYLK, MYLK2, MYLK3, MYLK4, NCF1, NCF2, NCF4, NCK1, NCK2, NCKAP1, NCKAP1L, NCOA1, NCOA2, NCOA3, NCOA4, NCOR1, NCOR2, NCSTN, NEDD4, NF1, NF2, NFATC1, NFATC2, NFATC3, NFATC4, NFKB1, NFKB2, NFKBIA, NFKBIB, NFKBIE, NFYA, NFYB, NFYC, NGF, NGFR, NKD1, NKD2, NKX3-1, NLK, NLRP3, NOD1, NOD2, NOTCH1, NOTCH2, NOTCH3, NOTCH4, NPAS2, NPR1, NPY, NPY1R, NR1D1, NR4A1, NRAS, NRG1, NRG2, NRG3, NRG4, NSMAF, NTF3, NTF4, NTRK1, NTSR1, NUMB, NUMBL, OPRD1, ORC1, ORC2, ORC3, ORC4, ORC5, ORC6, OSM, OSMR, OXTR, P2RY1, P2RY2, PAK1, PAK2, PAK3, PAK4, PAK5, PAK6, PALS1, PARD3, PARD6A, PARD6B, PARD6G, PATJ, PAX8, PCNA, PDGFA, PDGFB, PDGFC, PDGFD, PDGFRA, PDGFRB, PDPK1, PER1, PER2, PER3, PF4, PF4V1, PFN1, PFN2, PFN3, PFN4, PGAM5, PGF, PHKA1, PHKA2, PHKB, PHKG1, PHKG2, PHLPP1, PHLPP2, PIAS1, PIAS2, PIAS3, PIAS4, PIK3AP1, PIK3CA, PIK3CB, PIK3CD, PIK3CG, PIK3R1, PIK3R2, PIK3R3, PIK3R5, PIKFYVE, PILRA, PIP4K2A, PIP4K2B, PIP4K2C, PIP5K1A, PIP5K1B, PIP5K1C, PKMYT1, PLA2R1, PLCB1, PLCB2, PLCB3, PLCB4, PLCD1, PLCD3, PLCD4, PLCE1, PLCG1, PLCG2, PLCZ1, PLD1, PLD2, PLEKHO2, PLG, PLK1, PLK3, PLN, PML, PORCN, PPARA, PPARD, PPARG, PPBP, PPM1A, PPM1B, PPP1CA, PPP1CB, PPP1CC, PPP1R12A, PPP1R12B, PPP1R12C, PPP1R1B, PPP2CA, PPP2CB, PPP2R1A, PPP2R1B, PPP2R2A, PPP2R2B, PPP2R2C, PPP2R2D, PPP2R3A, PPP2R3B, PPP2R3C, PPP2R5A, PPP2R5B, PPP2R5C, PPP2R5D, PPP2R5E, PPP3CA, PPP3CB, PPP3CC, PPP3R1, PPP3R2, PPP5C, PREX1, PRICKLE1, PRICKLE2, PRKAA1, PRKAA2, PRKAB1, PRKAB2, PRKACA, PRKACB, PRKACG, PRKAG1, PRKAG2, PRKAG3, PRKCA, PRKCB, PRKCD, PRKCE, PRKCG, PRKCH, PRKCQ, PRKCZ, PRKD1, PRKD2, PRKD3, PRKDC, PRKG1, PRKG2, PRL, PRLR, PRSS1, PRSS2, PRSS3, PSEN1, PSEN2, PSENEN, PTAFR, PTCH1, PTEN, PTGER1, PTGER2, PTGER3, PTGER4, PTGFR, PTK2, PTK2B, PTMA, PTPN11, PTPN2, PTPN5, PTPN6, PTPN7, PTPRC, PTPRR, PTTG1, PTTG2, PYCARD, RAB23, RAB5A, RAB5B, RAB5C, RAB7A, RAC1, RAC2, RAC3, RAF1, RALA, RALB, RALBP1, RALGDS, RAP1A, RAP1B, RAP1GAP, RAPGEF1, RAPGEF2, RAPGEF3, RAPGEF4, RAPGEF5, RAPGEF6, RARA, RASA1, RASA2, RASA3, RASA4, RASA4B, RASAL1, RASAL2, RASAL3, RASGRF1, RASGRF2, RASGRP1, RASGRP2, RASGRP3, RASGRP4, RASSF1, RASSF5, RASSF6, RB1, RBL1, RBL2, RBPJ, RBPJL, RBX1, RELA, RELN, RET, RFNG, RFX5, RFXANK, RFXAP, RGL1, RGL2, RGS14, RGS2, RHEB, RHOA, RIGI, RIN1, RIPK1, RIPK2, RIPK3, ROCK1, ROCK2, RORA, RORC, RPS6KA1, RPS6KA2, RPS6KA3, RPS6KA4, RPS6KA5, RPS6KA6, RPS6KB1, RPS6KB2, RPTOR, RRAS, RRAS2, RSAD2, RUNX1, RUNX1T1, RUVBL1, RXRA, RXRB, RXRG, S1PR1, S1PR2, S1PR3, S1PR4, S1PR5, SCRIB, SENP2, SERPING1, SFN, SFRP1, SFRP2, SFRP4, SFRP5, SHC1, SHC2, SHC3, SHC4, SHH, SIN3A, SIPA1, SIPA1L1, SIPA1L2, SKAP1, SKP1, SKP2, SLC9A1, SMAD1, SMAD2, SMAD3, SMAD4, SMAD7, SMO, SOCS1, SOCS2, SOCS3, SOCS4, SOCS5, SOCS6, SOCS7, SOS1, SOS2, SOST, SOX17, SOX9, SPI1, SPP1, SRC, SRF, SRPK1, SSH1, SSH2, SSH3, SSTR1, SSTR2, SSTR5, STAM, STAM2, STAT1, STAT2, STAT3, STAT4, STAT5A, STAT5B, STAT6, STIM1, STIM2, STK11, STK3, STK36, STK4, SUCNR1, SUFU, SYK, SYNGAP1, TAB1, TAB2, TACR1, TACR2, TACR3, TBK1, TBL1X, TBL1XR1, TBL1Y, TBX21, TBXA2R, TCF7, TCF7L1, TCF7L2, TCL1A, TCL1B, TEAD1, TEAD2, TEAD3, TEAD4, TEC, TEK, TFDP1, TFDP2, TFG, TGFA, TGFB1, TGFB2, TGFB3, TGFBR1, TGFBR2, THBS1, THBS2, THBS3, THBS4, THEM4, THPO, THRA, THRB, TIAM1, TICAM1, TICAM2, TIRAP, TLN1, TLN2, TLR1, TLR2, TLR3, TLR4, TLR5, TLR6, TLR7, TLR9, TNC, TNF, TNFRSF14, TNFRSF1A, TNFRSF1B, TNFSF14, TNN, TNR, TNXB, TP53, TP53BP2, TP73, TPM3, TPR, TPTEP2-CSNK1E, TRADD, TRAF1, TRAF2, TRAF3, TRAF5, TRAF6, TRHR, TRIM25, TRPV1, TSC1, TSC2, TSHB, TSHR, TSLP, TTK, TYK2, USP7, VASP, VAV1, VAV2, VAV3, VCL, VDAC3, VDR, VEGFA, VEGFB, VEGFC, VEGFD, VHL, VIPR2, VTN, VWF, WAS, WASF1, WASF2, WASL, WEE1, WEE2, WIF1, WNT1, WNT10A, WNT10B, WNT11, WNT16, WNT2, WNT2B, WNT3, WNT3A, WNT4, WNT5A, WNT5B, WNT6, WNT7A, WNT7B, WNT8A, WNT8B, WNT9A, WNT9B, WTIP, WWC1, WWTR1, XCL1, XCL2, XCR1, YAP1, YWHAB, YWHAE, YWHAG, YWHAH, YWHAQ, YWHAZ, ZAP70, ZBTB16, ZBTB17, ZIC2

Column: Table5.xlsx-Edges-Target
Caption: network pertaining to rabies pathogenesis. The full signaling network is presented in Supplementary Table **5**  Properties of RISN nodes and list of all edges  Click here for additional data file
Genes (1252): ABI2, ABL1, ABL2, ACAA1, ACADL, ACADM, ACKR3, ACOX1, ACOX2, ACOX3, ACSBG1, ACSBG2, ACSL1, ACSL3, ACSL4, ACSL5, ACSL6, ACTB, ACTG1, ACTN1, ACTN2, ACTN3, ACTN4, ACVR1, ACVR1B, ACVR2A, ACVR2B, ADCY1, ADCY2, ADCY3, ADCY4, ADCY5, ADCY6, ADCY7, ADCY8, ADCY9, ADCYAP1R1, ADIPOQ, ADORA1, ADORA2A, ADRB1, ADRB2, AFDN, AFP, AKT1, AKT2, AKT3, AMH, AMHR2, AMOT, ANAPC1, ANAPC10, ANAPC11, ANAPC13, ANAPC2, ANAPC4, ANAPC5, ANAPC7, ANGPTL4, AOX1, APAF1, APBB1IP, APC, APC2, APOA1, APOA2, APOA5, APOC3, APPL1, AQP7, AR, ARAF, ARAP3, AREG, ARF6, ARHGAP35, ARHGEF1, ARHGEF12, ARHGEF4, ARHGEF6, ARHGEF7, ARNT, ARNT2, ARPC1A, ARPC1B, ARPC2, ARPC3, ARPC4, ARPC5, ARPC5L, ARRB1, ARRB2, ATF2, ATF4, ATF6B, ATP1A1, ATP1A2, ATP1A3, ATP1A4, ATP1B1, ATP1B2, ATP1B3, ATP1B4, ATP2A1, ATP2A2, ATP2A3, ATP2B1, ATP2B2, ATP2B3, ATP2B4, ATP6AP1, ATP6V0A1, ATP6V0A2, ATP6V0A4, ATP6V0B, ATP6V0C, ATP6V0D1, ATP6V0D2, ATP6V1H, AXIN1, AXIN2, BAD, BAG4, BAIAP2, BAX, BBC3, BCAR1, BCL2, BCL2L1, BCL2L11, BDNF, BHLHE40, BHLHE41, BID, BIRC2, BIRC3, BIRC5, BIRC7, BMAL1, BMP2, BMP4, BMPR1A, BMPR1B, BMPR2, BORCS8-MEF2B, BRAF, BRAP, BRK1, BUB3, C1QA, C1QB, C1QBP, C1QC, C1R, C1S, C2, C3, C4A, C4B, C5, C8orf44-SGK3, CACNA1C, CACNA1D, CACNA1F, CACNA1S, CALM1, CALM2, CALM3, CALML3, CALML5, CALML6, CAMK2A, CAMK2B, CAMK2D, CAMK2G, CAMP, CARD11, CARD9, CASP10, CASP3, CASP7, CASP8, CASP9, CBL, CBLB, CBLC, CCN2, CCNA1, CCNA2, CCNB1, CCNB2, CCNB3, CCND1, CCND2, CCND3, CCNE1, CCNE2, CCR1, CCR10, CCR2, CCR3, CCR4, CCR5, CCR6, CCR7, CCR8, CCR9, CD19, CD247, CD36, CD3E, CD40, CD40LG, CD74, CDC16, CDC23, CDC25A, CDC25B, CDC25C, CDC26, CDC27, CDC42, CDC6, CDH1, CDK1, CDK2, CDK4, CDK6, CDKN1A, CDKN1B, CDKN1C, CDKN2B, CEBPA, CEBPB, CEBPG, CFL1, CFL2, CFLAR, CFTR, CHEK1, CHEK2, CHRM1, CHRM2, CHUK, CIITA, CISH, CKS1B, CKS2, CLOCK, CNTFR, CPT1A, CPT1B, CPT1C, CPT2, CR1, CR2, CREB1, CREB3, CREB3L1, CREB3L2, CREB3L3, CREB3L4, CREB5, CREBBP, CRK, CRKL, CRLF2, CRY1, CRY2, CSF1R, CSF2RA, CSF2RB, CSF3R, CSNK1D, CSNK1E, CSNK2A1, CSNK2A2, CSNK2B, CTBP1, CTBP2, CTLA4, CTNNB1, CTNND1, CTSD, CTSS, CX3CR1, CXCL8, CXCR1, CXCR2, CXCR3, CXCR4, CXCR5, CXCR6, CYBA, CYCS, CYFIP1, CYFIP2, CYP27A1, CYP27B1, CYP7A1, CYP8B1, DAAM1, DAAM2, DAXX, DBI, DCC, DDIT3, DHH, DIAPH1, DIAPH2, DIAPH3, DLG1, DNAJC3, DNM1L, DOCK1, DOCK2, DRD1, DRD2, DRD5, DTX1, DTX2, DTX3, DTX3L, DTX4, DVL1, DVL2, DVL3, E2F1, E2F2, E2F3, E2F4, E2F5, EDNRA, EGFR, EHHADH, EIF2AK1, EIF2AK2, EIF2AK3, EIF2AK4, EIF2S1, EIF4B, EIF4E, EIF4E1B, EIF4E2, EIF4EBP1, ELK1, ELK4, ELMO1, ENAH, EP300, EPAS1, EPHA2, EPOR, ERBB3, ERBB4, ESPL1, ESR1, ETS1, ETS2, EXOC2, EZR, F2R, F2RL1, F2RL2, F2RL3, FABP1, FABP3, FABP4, FADD, FADS2, FARP2, FAS, FASLG, FCER2, FDPS, FFAR2, FGD1, FGD3, FGF1, FGFR1, FGFR2, FGFR3, FGFR4, FGR, FLNA, FLNB, FLNC, FLT1, FLT3, FLT4, FOS, FOSL1, FOXO1, FOXO3, FOXO4, FOXP3, FRAT1, FRAT2, FSHR, FXYD1, FXYD2, FYB1, FYN, FZD1, FZD10, FZD2, FZD3, FZD4, FZD5, FZD6, FZD7, FZD8, FZD9, FZR1, G6PC1, G6PC2, G6PC3, GAB1, GAB2, GABBR1, GABBR2, GADD45A, GADD45B, GADD45G, GATA3, GATA4, GFAP, GHR, GHSR, GIPR, GIT1, GK, GK2, GLI1, GLI2, GLI3, GLP1R, GNA11, GNA12, GNA13, GNA14, GNA15, GNAI1, GNAI2, GNAI3, GNAL, GNAO1, GNAQ, GNAS, GNB1, GNB2, GNB3, GNB4, GNB5, GNG10, GNG11, GNG12, GNG13, GNG2, GNG3, GNG4, GNG5, GNG7, GNG8, GNGT1, GNGT2, GPR119, GRAP2, GRB2, GRIA1, GRIA2, GRIA3, GRIA4, GRIN1, GRIN2A, GRIN2B, GRIN2C, GRIN2D, GRIN3A, GRIN3B, GSK3A, GSK3B, GSN, GTF2I, GTF2IRD1, GYS1, GYS2, HCAR1, HCAR2, HCAR3, HCFC1, HCFC2, HCK, HDAC1, HDAC2, HES1, HES5, HHIP, HIF1A, HLA-DMA, HLA-DMB, HLA-DOA, HLA-DOB, HLA-DPA1, HLA-DPB1, HLA-DQA1, HLA-DQA2, HLA-DQB1, HLA-DRA, HLA-DRB1, HLA-DRB3, HLA-DRB4, HLA-DRB5, HMGCS2, HRAS, HSPA1A, HSPA1B, HSPA1L, HSPA2, HSPA6, HSPA8, HSPB1, HTR1A, HTR1B, HTR1D, HTR1E, HTR1F, HTR4, HTR6, ID1, ID2, IFNA1, IFNA10, IFNA13, IFNA14, IFNA16, IFNA17, IFNA2, IFNA21, IFNA4, IFNA5, IFNA6, IFNA7, IFNA8, IFNAR1, IFNAR2, IFNB1, IFNG, IFNGR1, IFNGR2, IFNLR1, IGF1R, IHH, IKBKB, IKBKE, IKBKG, IL10, IL10RA, IL10RB, IL11RA, IL12A, IL12B, IL12RB1, IL12RB2, IL13, IL13RA1, IL13RA2, IL15RA, IL17A, IL17F, IL17RA, IL18, IL18R1, IL18RAP, IL1A, IL1B, IL1R1, IL1R2, IL1RAP, IL2, IL20RA, IL20RB, IL21, IL21R, IL22, IL22RA1, IL22RA2, IL23A, IL23R, IL27RA, IL2RA, IL2RB, IL2RG, IL33, IL3RA, IL4, IL4R, IL5, IL5RA, IL6, IL6R, IL6ST, IL7R, IL9R, ILK, INSR, IQGAP1, IQGAP2, IQGAP3, IRAG1, IRAK1, IRAK2, IRAK4, IRF1, IRF3, IRF7, IRF9, IRS1, IRS2, IRS4, ITCH, ITGA1, ITGA10, ITGA11, ITGA2, ITGA2B, ITGA3, ITGA4, ITGA5, ITGA6, ITGA7, ITGA8, ITGA9, ITGAL, ITGAM, ITGAV, ITGAX, ITGB1, ITGB2, ITGB3, ITGB4, ITGB5, ITGB6, ITGB7, ITGB8, ITK, ITPR1, ITPR2, ITPR3, JAK1, JAK2, JAK3, JMJD7-PLA2G4B, JUN, JUND, JUP, KCNJ8, KCNMA1, KCNMB1, KCNMB2, KCNMB3, KCNMB4, KCNU1, KDR, KIT, KLK3, KRAS, KRIT1, KSR1, KSR2, LAMP1, LAMP2, LAMTOR3, LAT, LATS1, LATS2, LCK, LCP2, LEF1, LEPR, LHCGR, LIFR, LIMK1, LIMK2, LPL, LRP5, LRP6, LSP1, LTBR, LYN, MAD1L1, MAD2L1, MAD2L2, MAGI1, MAGI2, MAGI3, MAP2K1, MAP2K2, MAP2K3, MAP2K4, MAP2K6, MAP2K7, MAP3K1, MAP3K11, MAP3K14, MAP3K2, MAP3K3, MAP3K4, MAP3K5, MAP3K7, MAP3K8, MAP4K1, MAP4K2, MAPK1, MAPK10, MAPK11, MAPK12, MAPK13, MAPK14, MAPK3, MAPK7, MAPK8, MAPK8IP3, MAPK9, MAPKAPK2, MAPKAPK3, MAPKAPK5, MAPT, MAVS, MAX, MC2R, MCL1, MCM2, MCM3, MCM4, MCM5, MCM6, MCM7, MDM2, ME1, MEF2A, MEF2B, MEF2C, MEF2D, MET, MKNK1, MKNK2, MLKL, MLST8, MMP1, MMP2, MMP7, MMP9, MOB1A, MOB1B, MOS, MPL, MRAS, MSN, MTOR, MYB, MYC, MYD88, MYH6, MYH7, MYL10, MYL11, MYL12A, MYL12B, MYL2, MYL5, MYL7, MYL9, MYLK, MYLK2, MYLK3, MYLK4, NCF1, NCF2, NCF4, NCK1, NCK2, NCKAP1, NCKAP1L, NFATC1, NFATC2, NFATC3, NFATC4, NFKB1, NFKB2, NFKBIA, NFKBIB, NFKBIE, NFYA, NFYB, NFYC, NGFR, NKD1, NLK, NOS1, NOS2, NOS3, NOTCH1, NOTCH2, NOTCH3, NOTCH4, NPAS2, NPPB, NPR1, NPY1R, NR1D1, NR1H3, NR4A1, NRAS, NSMAF, NTRK1, NTRK2, OLR1, ORAI1, ORAI2, ORAI3, ORC1, ORC2, ORC3, ORC4, ORC5, ORC6, OSMR, OXTR, PAK1, PAK2, PAK3, PAK4, PAK5, PAK6, PALS1, PARD3, PARD6A, PARD6B, PARD6G, PCK1, PCK2, PCNA, PDCD1, PDE1A, PDE1B, PDE1C, PDE3A, PDE3B, PDE4A, PDE4B, PDE4C, PDE4D, PDGFB, PDGFRA, PDGFRB, PDPK1, PER1, PER2, PER3, PFKFB2, PFKP, PFN1, PFN2, PFN3, PFN4, PGAM5, PGF, PIAS2, PIK3C3, PIK3CA, PIK3CB, PIK3CD, PIK3CG, PIK3R1, PIK3R2, PIK3R3, PIK3R5, PIKFYVE, PIM1, PIP4K2A, PIP4K2B, PIP4K2C, PIP5K1A, PIP5K1B, PIP5K1C, PKMYT1, PKN1, PKN2, PKN3, PLA1A, PLA2G10, PLA2G12A, PLA2G12B, PLA2G1B, PLA2G2A, PLA2G2C, PLA2G2D, PLA2G2E, PLA2G2F, PLA2G3, PLA2G4A, PLA2G4B, PLA2G4C, PLA2G4D, PLA2G4E, PLA2G4F, PLA2G5, PLA2G6, PLAAT3, PLCB1, PLCB2, PLCB3, PLCB4, PLCD1, PLCD3, PLCD4, PLCE1, PLCG1, PLCG2, PLCZ1, PLD1, PLD2, PLIN1, PLK1, PLK3, PLN, PLTP, POU2F3, PPARA, PPARD, PPIF, PPP1CA, PPP1CB, PPP1CC, PPP1R12A, PPP1R12B, PPP1R12C, PPP1R1B, PPP3CA, PPP3CB, PPP3CC, PPP3R1, PPP3R2, PREX1, PRICKLE1, PRICKLE2, PRKAA1, PRKAA2, PRKACA, PRKACB, PRKACG, PRKCA, PRKCB, PRKCD, PRKCE, PRKCG, PRKCI, PRKCQ, PRKCZ, PRKD1, PRKD2, PRKD3, PRLR, PSEN1, PTCH1, PTCH2, PTCRA, PTEN, PTGER2, PTGER3, PTGS2, PTK2, PTK2B, PTPN11, PTTG1, PTTG2, PXN, RAB5A, RAB5B, RAB5C, RAB7A, RAC1, RAC2, RAC3, RAD21, RAF1, RALA, RALB, RALBP1, RALGDS, RAP1A, RAP1B, RAPGEF1, RAPGEF2, RAPGEF5, RAPGEF6, RASA2, RASGRF1, RASGRF2, RASGRP1, RASGRP2, RASGRP3, RASGRP4, RASSF1, RASSF5, RB1, RBL1, RBL2, RBPJ, RBPJL, RCAN1, RCAN2, RDX, REL, RELA, RELB, RFX5, RFXANK, RFXAP, RGL1, RGL2, RGS14, RGS2, RHEB, RHOA, RIGI, RIN1, RIPK1, RIPK2, RIPK3, ROCK1, ROCK2, RORA, RORB, RORC, RPS6, RPS6KA1, RPS6KA2, RPS6KA3, RPS6KA4, RPS6KA5, RPS6KA6, RPS6KB1, RPS6KB2, RPTOR, RRAS, RRAS2, RSAD2, RXRA, RXRB, RXRG, RYR1, RYR2, RYR3, SAV1, SCD, SCD5, SCIN, SCP2, SERPINE1, SFN, SGK1, SGK2, SGK3, SHC1, SHC2, SHC3, SHC4, SHH, SIAH1, SIPA1, SKAP1, SKP2, SLC25A31, SLC25A4, SLC25A5, SLC25A6, SLC27A1, SLC27A4, SLC2A1, SLC8A1, SLC8A2, SLC8A3, SLC9A1, SMAD1, SMAD2, SMAD3, SMAD4, SMAD7, SMC1A, SMC1B, SMC3, SMO, SMPD2, SNAI2, SNW1, SOCS1, SOCS2, SOCS3, SOCS4, SOCS5, SOCS6, SOCS7, SORBS1, SOS1, SOS2, SOX2, SOX9, SPHK1, SPHK2, SPI1, SRC, SRF, SRSF1, SRSF2, SRSF3, SRSF4, SRSF5, SRSF6, SRSF7, SRSF8, SRSF9, SSTR1, SSTR2, SSTR5, STAG1, STAG2, STAT1, STAT2, STAT3, STAT4, STAT5A, STAT5B, STAT6, STK3, STK36, STK4, STMN1, SUCNR1, SUFU, SYK, TAB1, TAB2, TBC1D4, TBK1, TBX21, TCF7, TCF7L1, TCF7L2, TCIRG1, TEK, TFDP1, TFDP2, TGFA, TGFB1, TGFB2, TGFB3, TGFBR1, TGFBR2, THBS1, THRA, THRB, TIAM1, TICAM1, TICAM2, TIRAP, TLN1, TLN2, TLR1, TLR2, TLR4, TLR6, TMSB4X, TMSB4Y, TNF, TNFRSF14, TNFRSF1A, TNFRSF1B, TNFRSF6B, TP53, TPTEP2-CSNK1E, TRADD, TRAF1, TRAF2, TRAF3, TRAF4, TRAF5, TRAF6, TRPA1, TRPC6, TRPM8, TRPV1, TRPV2, TRPV4, TSC1, TSC2, TSHR, TYK2, UBC, UCP1, VANGL1, VANGL2, VASP, VAV1, VAV2, VAV3, VCL, VDAC1, VDAC2, VDAC3, VDR, VEGFA, VEGFB, VEGFC, VEGFD, VIPR2, WAS, WASF1, WASF2, WASL, WNT1, WNT10A, WNT10B, WNT11, WNT16, WNT2, WNT2B, WNT3, WNT3A, WNT4, WNT5A, WNT5B, WNT6, WNT7A, WNT7B, WNT8A, WNT8B, WNT9A, WNT9B, WWTR1, XCR1, XIAP, YAP1, YWHAB, YWHAE, YWHAG, YWHAH, YWHAQ, YWHAZ, ZAP70, ZBTB17
